Source: Rummagene, which extracts columns of genes from supplementary tables. Genes are given as human symbols even where the study used another organism, and not in the table's order.

Genes (89): ADGRA2, ADGRF5, AMOTL2, AP2A1, ARHGDIA, ARSD, BAZ2A, BCL9L, BRPF1, BTN2A2, CACNB3, CAPZA2, CBFA2T3, CDC25B, CELSR3, CHDH, COL4A1, CPOX, CTIF, DAP, DCAF7, DDI2, DIDO1, DLG1, DPYSL2, E2F6, ELAVL3, ENAH, ERC1, FKBP1A, FOSL2, FOXN3, FRAS1, FRMD4A, GABBR1, GHR, H2AJ, H2AZ2, HRH3, HSPA8, IGF1, KLF13, LMAN2, LMX1B, MAB21L2, MAFK, MAPK8IP3, MLXIP, MRPL43, MYLK, NFIB, NHS, NSD3, OPHN1, PAK4, PDPR, PPARD, PPIF, PSAP, PURG, RALBP1, RAN, RAPGEF3, REV3L, S1PR5, SERF2, SLC5A5, SLC5A6, SLC9A2, SMARCC2, SORL1, SRRM2, SULF1, SYVN1, TCF3, TIGD5, TMBIM1, TMEM150A, TRERF1, TRIB1, TRIM7, TSPYL2, TXN2, TXNIP, USP22, VAMP5, YAP1, ZBTB8A, ZSWIM4
Column: pone.0067300.s005.xls-Tabelle1-Official_Symbol
Caption: respective target genes showing anti-correlated expression that possessed correlation coefficients (Pearson r) below –0.5 (**table S3**)  Identified miRNA and mRNA targets (MAGIA analysis) possessing anti-correlated expression (correlation coefficient ≤ −0.5). (XLS)  Click here for additional data file

Genes (630): ABCB8, ABCC3, ABHD11, ACE2, ACP1, ACTA1, ACTA2, ACTB, ADAMTSL4, ADCY6, ADGRA2, ADGRF5, ADGRG6, AFF3, AGAP3, AGRN, AGXT2, AHNAK, ALAD, ALDOA, ALDOB, ALG10, ALOX5, ALX4, AMOTL2, ANAPC11, ANKRD55, ANP32B, ANPEP, ANXA2, AP2A1, APCS, API5, APLP1, APLP2, APOA1, APOE, APRT, AQP4, AR, ARF1, ARHGDIA, ARHGDIB, ARL1, ARPC1B, ARPC3, ARPC5, ASPSCR1, ATF5, ATP5F1A, ATP5F1B, ATP5F1E, ATP5MC1, ATP5MC2, ATP5ME, ATP5PD, ATP6V0B, ATP6V0E1, ATXN2, ATXN7, AVPI1, B2M, BAX, BAZ2A, BCL2L11, BCL2L15, BCL9L, BCS1L, BDP1, BEND4, BFSP1, BOK, BRCC3, BRI3BP, BRPF1, BSCL2, BTBD8, BTF3, C1QL1, C3, C3orf52, CABYR, CACNA1G, CACNB3, CALM2, CALM3, CAMSAP1, CAPZB, CARMIL1, CCL19, CCL25, CCNF, CCNK, CCNL1, CCT7, CD163, CD74, CD8B, CDH15, CDHR1, CDHR2, CDIP1, CDNF, CELSR3, CEND1, CENPA, CER1, CFL1, CFLAR, CHDH, CHGA, CHRNB1, CHST15, CLCA1, CLN8, CLTA, CNBP, CNN1, COA3, COL16A1, COL1A1, COL26A1, COL3A1, COL4A1, CORO1B, COX15, COX4I1, COX5B, COX6B1, COX6C, COX7B, COX7C, COXFA4, COXFA4L3, CPOX, CPT1C, CRADD, CREB3L4, CRY2, CSE1L, CSF2RB, CSRP1, CTSB, CTXN1, CYB561A3, CYC1, DAG1, DALRD3, DAP, DAZAP2, DBI, DBN1, DCAF7, DCTN3, DDI2, DDX17, DDX25, DES, DIDO1, DLG1, DNA2, DNAJC25, DNMBP, DPAGT1, DPM3, DPP10, DPYSL2, DUSP18, DUT, DYNLL1, EBPL, EEF1B2, EEF2, EEIG1, EIF3E, EIF3H, EIF3L, EIF4A1, EIF4A2, EIF4G1, EIF4G2, ELAVL3, ELF1, ELK1, EMP3, ENAH, ENO1, ENO4, ENPEP, EPCAM, ERC1, EZR, FAHD2A, FAM20A, FCER1G, FCHSD1, FCN1, FGFRL1, FKBP1A, FKBP2, FLT1, FMNL2, FOSL2, FOXN3, FOXP1, FRAS1, FRMD4A, FTH1, FTL, FUBP3, FUNDC1, FUS, FZD8, GABARAP, GABBR1, GALNT5, GAPDH, GET1, GHITM, GIMAP2, GLT8D1, GMIP, GNAS, GPD1L, GPR139, GPX2, GRHPR, GSR, GSTP1, H1-2, H2AX, H2AZ1, H2AZ2, H3-3A, H3C13, HADH, HARS1, HBA2, HCLS1, HCST, HDAC9, HEMK2, HIRA, HK3, HLA-DQA1, HLA-G, HMGB1, HMGN1, HMX2, HNRNPA2B1, HNRNPDL, HNRNPF, HNRNPH1, HNRNPL, HNRNPM, HSD17B11, HSP90AB1, HSPA5, HSPA8, IFI27L2, IFT140, IFT54, IGF1, IGF2R, IGFBP2, IGFBP4, IGFBPL1, IGSF21, IGSF9, IL17B, IL17D, IL27, INTS4, INTS9, IPO4, IRAG2, ISCU, ITM2B, JCHAIN, JMJD7-PLA2G4B, KAZALD1, KBTBD7, KDELR1, KLF13, KRT8, LAMP2, LAPTM5, LCP1, LEO1, LEPR, LGALS3, LIN28B, LMAN2, LONP1, LPAR5, LRFN2, LVRN, LYL1, MAB21L2, MAFK, MAP2K2, MAP4, MAPK15, MAPK8IP3, MATN4, MDH2, MED25, MFGE8, MGST1, MGST3, MIB2, MICAL2, MIPEP, MKI67, MLF2, MLXIP, MRPL28, MRPL43, MRTFA, MRTFB, MS4A1, MSANTD3, MUC1, MUC13, MYBPC2, MYH11, MYLK, MYO1A, MYO3A, NAALADL1, NACA, NAP1L1, NARS1, NCOA6, NDUFA3, NDUFAB1, NDUFAF2, NEDD4, NEIL2, NEK6, NFIA, NFIB, NFKBIA, NFKBID, NHERF4, NHLRC1, NHS, NKG7, NME1-NME2, NME3, NONO, NPHS1, NPM3, NR1H2, NRN1, NSD3, NUBPL, NUDT9, NUFIP1, OAZ1, OPRM1, OR4S1, P3H4, P4HB, PAG1, PAK2, PAPSS1, PCNA, PDHB, PDIA4, PDPR, PER1, PGPEP1, PIGU, PIP5K1C, PLEKHF2, PMM1, PNRC1, POC1A, PODXL2, POLR2L, POLR3K, POU2AF1, PPIA, PPIB, PPIF, PPP2R5D, PRAM1, PRDX1, PRDX2, PRDX6, PRPF40B, PRSS22, PRSS8, PSAP, PSMA6, PSMB4, PSME1, PSMG1, PTBP1, PTCD1, PTP4A2, PURG, PXK, PXN, PXYLP1, QDPR, RAB11FIP2, RAB1B, RACK1, RAD21, RAD9B, RAN, RAPH1, RASGEF1A, RASL11A, RBM45, RCC2, REG3G, REV3L, RHOH, RNF31, RPL10, RPL10A, RPL11, RPL12, RPL14, RPL15, RPL18, RPL21, RPL23, RPL23A, RPL24, RPL27, RPL28, RPL30, RPL34, RPL35A, RPL36, RPL37, RPL37A, RPL38, RPL4, RPL6, RPL7, RPL8, RPLP0, RPN1, RPS10, RPS11, RPS12, RPS13, RPS14, RPS15A, RPS16, RPS19, RPS2, RPS20, RPS21, RPS23, RPS24, RPS25, RPS27A, RPS3, RPS3A, RPS4X, RPS6, RPS8, RPS9, RPSA, RUNX1T1, RWDD3, S100A10, S100A11, S100A13, S100A14, S1PR5, SAMD3, SAT1, SCGB3A2, SCLY, SCRN2, SEC61G, SEMA3B, SERF2, SET, SFPQ, SHARPIN, SIK2, SKP1, SLC10A2, SLC16A6, SLC16A7, SLC22A17, SLC24A3, SLC25A3, SLC25A5, SLC29A3, SLC39A1, SLC5A1, SLC5A6, SLC66A1, SLC6A11, SLC7A3, SLC9A2, SMAD4, SMARCC2, SMTN, SNRNP70, SNRPD2, SNRPE, SNU13, SORL1, SOSTDC1, SPARC, SPCS1, SPINK1, SPP1, SPRR1A, SPSB2, SPX, SRGN, SRP9, SRRM1, SRRM2, SRSF9, SSR2, ST3GAL6, STAB1, STAT1, STXBP5, SULF1, SUSD3, SYNGR2, SYNPO2, SYT10, SYT5, SYVN1, TAGLN, TBC1D14, TBL1X, TCF3, TCF7L1, TECR, TEDDM1, TEX264, TIGD5, TLN1, TM4SF5, TM9SF2, TMBIM1, TMC6, TMEM150A, TMEM181, TMEM236, TMEM59, TMEM91, TMIGD1, TMSB10, TMTC1, TOMM5, TOP2B, TPCN2, TPI1, TPM3, TPM4, TPT1, TRAF3IP3, TRERF1, TRIB1, TRIM14, TRIM29, TRIM7, TRMT2A, TSPAN1, TSPAN3, TSPYL2, TTLL1, TUBA1B, TUBA4A, TUBB, TUBB2A, TUFM, TXN2, UBA3, UBASH3A, UBB, UBC, UBE2N, UBL5, UNC13D, UPF2, UQCRFS1, UQCRQ, UVRAG, UXS1, VAMP8, VAV1, VCAM1, VIL1, VIM, VPREB3, WDR1, WDR5, WDTC1, WT1, XBP1, XCR1, ZBTB8A, ZC3H7A, ZCCHC14, ZKSCAN3, ZMYM1, ZNF146, ZNF154, ZNF205, ZNF213, ZNF251, ZNF300, ZNF319, ZNF408, ZNF451, ZNF526, ZNF575, ZNF646, ZNF653, ZNF677, ZNF706, ZNF75D, ZSWIM4
Column: pone.0067300.s003.xls-TM4_il_SET-EF_ClusterKMC_SET-EF-Unnamed_3
Caption: Gene lists of all determined clusters including the log 2 ratios are provided in **table S1**  Determined clusters after mRNA specific microarrays including log 2 ratios and determined pathway involvement. (XLS)  Click here for additional data file

Paper: PMC3691122
